Source: Rummagene, which extracts columns of genes from supplementary tables. Genes are given as human symbols even where the study used another organism, and not in the table's order.

Genes (118): JUN AKR1C4 CSNK2A1 CDK1 NEK2 CA5A CCL22 NOX4 TNF ESRRA FLT3 APP STAT1 DAPK1 ARG1 MET AXL SYK NFKB1 KDR PTPRS EGFR ALOX15 PTGS2 DRD4 MMP13 CA13 DPP4 ABCC1 AMY1A CYP19A1 GPR35 ADORA1 CXCR1 CCNB3 ALK PLA2G1B ABCB1 APEX1 HSP90AA1 AKT1 CDK2 KDM4E CA3 MAPK8 PYGL PTK2 AHR CA9 XDH HSD17B1 CAMK2B IGF1R AURKB IFNG PIK3R1 ALOX5 PIK3CG BCHE CA12 INSR PPARG TGFB1 SLC22A12 MAOA MAPT SOCS1 ADORA2A CA2 PIK3CD HSP90AB1 ADORA3 PLK1 PIK3CB AKR1C3 ALOX12 ABCG2 HSD17B2 CYP1B1 PKN1 MMP3 TERT PIK3CA AKR1B1 CA14 MPG ACHE ST6GAL1 SRC NEK6 AKR1C2 BACE1 NUAK1 F2 MMP2 ESR2 AKR1C1 GSK3B CA6 TYR MYLK CDK5R1 PIM1 AVPR2 AKR1A1 GRK6 PRSS1 CA7 PARP1 PFKFB3 CA4 CA1 MMP9 CDK6 MPO TOP2A TTR GLO1
Column: 13075_2025_3522_MOESM2_ESM.xlsx-common_targets-AR

Genes (341): SLC22A7 GSTM1 TNFAIP3 TRIB3 RRM2 ICAM3 BRCA1 GADD45A ANXA2 NFKB1 PIK3R1 ADM SERPINE1 TNF CAT SOD1 EFEMP1 MMP3 CCND1 CYP3A4 MX1 RB1 CYP2C9 RIGI GBP1 STAT4 MT1X PMAIP1 AMIGO2 CLGN HK2 CXCL3 CYP1A1 ASNS TIMP2 SNCA CLDN1 MAOA GCLC STAR XIAP MMP2 NR2F2 CD14 IL4 NLRP3 MET ETS2 CXCL10 AURKA LHB CPT1A IFIT3 MMP9 BCL2L1 CHUK BIRC5 CRP JUN ABCC1 LY6E S100A9 GPM6B IRS1 CDKN3 AKR1C1 ABCG2 TIMP3 CCL2 EEF1A1 CXCL8 PER2 IL1B HMOX1 XBP1 CTNNB1 TNFAIP2 NOS3 FOXO1 BAK1 IFI27 GSK3B MAPK3 ITM2A CXCL2 GJA1 CASP1 CD44 SPP1 HSD11B2 TXNRD1 CCNA2 PCNA ADORA2A CDKN1A ITGA2 CYCS GSTP1 PPARGC1A AKR1C3 ICAM1 ZEB1 ATP6V0A1 FDFT1 CCL20 C3 RASGRP1 HPGD FKBP5 GSTA2 VCAM1 HSPA5 PLK4 AKT1 NFKB2 TMPRSS2 HSF1 CDH1 IRF7 MCL1 SELL TXNIP TP53 BAX RUNX2 MARCKS ATF6 ISG15 CDKN1B GSTO1 CASP7 TJP1 IL17A DDIT3 ATG5 IL2 IL18 LGALS3 SRSF1 IFI6 RELA ID2 FAS RORC PPARG EGR1 TIMP1 RSAD2 HDAC1 CXCL1 PPP1R15A IL1RN GGT1 EDN1 HSPA1B HSPD1 SOX2 THBS1 KEAP1 IL5 SKP2 OCLN ATF4 BCL2 IKBKB TGFB1 MFN1 CASP3 TIMM17A HSPB1 HSPA1A CHEK1 PPARD HMGB1 HIF1A CCL5 CTSL CAPN6 BBC3 SLC3A2 S100A8 ALB FASN IL13 FN1 EDNRB AIFM1 CCNE1 GSR TNFSF10 MDM2 TNFSF11 UCP2 ODC1 MKI67 IL6 GPX1 PLPP3 CCN2 IL10 TNFSF9 NOLC1 IER3 ENO1 SLC7A11 FASLG GCLM NFE2L3 ABCC4 IGFBP5 PTGS2 CASP9 FGR IFI35 ISG20 STAT1 MBP ANTXR1 NFE2L2 IL1A HSP90AB1 PARP1 CSF1 MAP4K4 LCN2 RELB SPTAN1 ABCB1 CSF2 BAD CXCR4 COL1A1 ACACA PLA2G4A LRRN3 NOS2 MAPK1 CCN1 IL23A OGG1 AKR1C2 UNG IL12B TNFRSF10B H2AX EGF CLU MYD88 SLC22A2 TNFRSF11B GPT CD74 TLR2 IFNG FOS EGFR VEGFA JUND HSPA8 BID PHLDA2 CCL3 MAPK8 EPO LBP SIRT1 IFI44 OAS1 MAP2K1 LDHA BECN1 STAT3 CDK1 ERN1 PTGS1 CASP8 SAT1 ITGAM MAD2L1 DNMT1 DNMT3A GPX3 FST APP SQLE IFIT1 VCL TGFBR2 STMN1 DUSP1 HSP90AA1 OPA1 VIM RGS4 STAT6 MAPK14 HERC6 IGFBP3 ATP2A2 MPO MXD1 IL12A KDR CCNB1 SMC4 CEBPB BCL3 TLR4 COL3A1 CCL4 LMNB1 PCK1 NR3C1 TNFRSF1A SLC2A1 MYC BIRC3 ATF3 SP1 BST2 EGFL6 CTSD IGF1 VAV3 GSN FOSL1 ACKR3 COXFA4L2 TF SEC16A CP SOD2 ALPL JAK2 MMP13 NQO1 BCL2A1 HGF NFKBIA E2F1 NGFR
Column: 13075_2025_3522_MOESM3_ESM.xlsx-IS_50-Gene_Symbol

Genes (33): ABCC1 PTGS2 AKR1C2 KDR EGFR APP PIK3R1 MMP9 NFKB1 ABCG2 MAPK8 PARP1 TGFB1 MMP3 JUN MET AKT1 AKR1C1 MMP13 GSK3B ADORA2A IFNG HSP90AA1 CCNB1 AKR1C3 PPARG MAOA CDK1 ABCB1 MPO HSP90AB1 STAT1 MMP2
Column: 13075_2025_3522_MOESM4_ESM.xlsx-Table_S5-node1

Genes (31): PTGS2 TGFB1 AKR1C2 AKR1C3 NFKB1 EGFR MET ABCG2 IFNG HSP90AB1 MAPK8 MMP9 PARP1 CCNB1 PPARG GSK3B AKT1 ABCC1 MMP2 HSP90AA1 TNF PIK3R1 JUN KDR MAOA MMP3 MMP13 STAT1 MPO APP CDK1
Column: 13075_2025_3522_MOESM4_ESM.xlsx-Table_S5-node2

Paper: PMC11889843
